Gene lists read by software from the paper's tables and supplementary files (Rummagene). Names were converted to human gene symbols, whatever the organism studied; row order is not kept.

Genes (23): MCL1, ADH1B, FAM13B, STK36, OPLAH, PDE3A, PLCB3, ARHGAP31, SLC29A1, CEP97, HSPA4, DUSP1, DOCK4, TBX5, SHARPIN, HAUS3, PHC3, ZBTB10, NPHS2, SLC7A2, EXO1, NR3C2, ZNF142
Column: EMS118016.pdf-0-Gene

Genes (15): TMC3, ANAPC5, MMP14, EIF4E, GTF3C1, NEK7, TSPAN5, DEPTOR, HEATR5A, SOS2, LAMA5, SORCS3, ATP6V1G3, ZFHX3, CFAP58
Column: EMS118016.pdf-1-Gene

Genes (12): ENPEP, SLC39A8, NPR1, MLIP, PRIM2, ABO, AFAP1, DBH, AGT, HTRA3, COL21A1, CENPE
Column: EMS118016.pdf-3-Gene

Genes (12): CWF19L2, KCNH2, PLCE1, CRACR2B, DBH, FBXL19, GIMAP7, PRDM6, NOS3, ALKBH8, EPS8L2, PRKAG2
Column: EMS118016.pdf-4-Gene

Genes (7): H1-7, PRKAG1, HDAC7, SMG6, CERS5, FAM186B, SPTBN4
Column: EMS118016.pdf-5-Gene

Genes (14): KCNK17, AGT, CHDH, SLC25A20, EEF1E1, HTRA3, AGPS, CACNA1D, NOS3, ATP1B3, SUGCT, SLC9A9, IGF2BP2, LDAH
Column: EMS118016.pdf-6-NPPA

Genes (15): SLC4A1, BCL7C, RAB3D, PDE3B, DAGLA, NOX4, TANC2, HHIPL1, SP1, GEM, ENPP2, RILPL1, STX4, PPTC7, PLXDC2
Column: EMS118016.pdf-7-SLC25A37

Genes (235): RHBDD1, CYFIP1, NPHS2, LAMA5, CCM2, MAST2, ST3GAL4, POLN, CDKN1A, PIP4K2A, LXN, B4GALT5, WDR55, NEK9, SIRAL2, LCORL, ASTN2, NFU1, RNF43, LSM1, ZBTB41, TBX5, ZC3H4, IRF6, ITGA9, PEPD, TERT, PTPRD, DLST, OBSL1, HEATR5A, ANAPC5, GRM7, SCN10A, SLC29A1, C12orf71, YDJC, ARMS2, WHRN, AQP11, SLC10A6, ZBTB10, SPC25, SLC5A10, SFI1, GIPR, ERLEC1, TTC16, SMOX, NCOR2, SND1, ARHGEF17, PCDHAC1, HTR4, INPP5A, DLC1, CDKAL1, DOCK4, ADAP2, YLPM1, BCL7A, PSMB7, MMP14, MCC, ATXN7, WDR1, PCDHA3, ERAP2, SEM1, KIAA1217, STRN3, OPRM1, PLCB3, SLC13A2, RSF1, SP140L, ZNF100, TET2, BHLHE22, CADM2, PPP3CB, KLF9, MEIS1, AKR1B10, DCDC1, ADH1B, TMC3, ZNF488, EXO1, KCNB1, STK36, VTN, CMSS1, CEP97, GNG11, AKNA, CFAP69, AKAP19, DDHD2, MFAP2, CARMIL1, STEAP2, TTC33, HBS1L, WT1, ARID3C, KIAA1549L, QPCTL, PRR14L, ELN, G6PC2, TRAF3IP3, SPECC1, COL27A1, LOXL1, ZNF423, OR4C46, COPE, DUSP1, FAM13B, LRRC38, COL6A1, FBXO38, MEGF8, RSRC1, CLDN23, PSMD9, MAK16, BNC2, GTPBP10, C1GALT1, ABCB11, ABCA7, STXBP5, ZNF777, CD164L2, BRPF3, SLC7A2, LOXL4, UBE2L3, ATXN1, HAUS3, XPO1, PDE3A, PPARG, COL4A4, PHLDB2, PIEZO2, NIBAN2, HSPA4, KIAA1755, EPN2, PHC3, COL18A1, PDGFC, HIP1, PNO1, C9orf43, SENP7, SOS2, NR3C2, PHC1, SPATS2L, CFAP251, OPLAH, SHARPIN, DELE1, ODAD2, AKAP13, FOXO3, MCL1, LTBP1, GAB2, GFPT1, CNOT1, NDUFAF6, RIN3, SLFNL1, RBM33, USP35, LRRC3, ERAP1, ZZZ3, LATS2, YEATS2, AAMDC, PCDH18, SZT2, MTNR1B, GTF3C1, EDN1, PDLIM5, ROBO3, PDE8A, KLF14, SLC22A3, TET1, LRCH1, GFM1, AKIP1, SGCD, VASN, RREB1, PHACTR4, APOC1, THADA, BMPR1B, TRANK1, QSOX2, ORC4, ADGRL4, ECD, CRIM1, ACMSD, ASB15, ASIC4, APOE, TGIF1, ARHGAP31, PLXNB2, COL15A1, FBRSL1, OTUD6B, CLGN, DNAI4, PCDHA4, PPP3CA, FLT3, TSHZ1, GOLGA4, ZNF142, ADAMTS3, GCAT, MLLT10, ZFHX3
Column: EMS118016-supplement-Supplementary_Tables.xlsx-ST2-Unnamed_8; EMS118016-supplement-Supplementary_Tables.xlsx-ST2-Unnamed_9
Caption: Supplementary Information. There were 362 BP loci known at the time of the analysis (**Supplementary Table 1**)

Genes (248): TTC16, KLF9, ASB15, DENND2B, MLLT10, PCNX3, SCN10A, MBNL1, COL15A1, SIRAL2, TRAFD1, TBX5, KIAA1755, EPN2, SND1, NDUFAF6, DELE1, TCF21, NFU1, PIP4K2A, HSPA4, SP140L, MFAP2, G6PC2, MAP3K11, EDN1, SEM1, GNG11, SLC17A3, USP35, MYNN, ANAPC5, OPRM1, QSOX2, ODAD2, HTR4, NPHS2, RP1L1, PDE3A, PEPD, ATXN1, FOXJ3, APOC1, ADAP2, CMSS1, DLST, MYORG, PHLDB2, NCOR2, HORMAD1, LATS2, VASN, FBXO38, POLN, FAM13B, WT1, HIP1, NAA25, KCNB1, PPM1E, STEAP2, C1GALT1, DNAI4, CDKAL1, PLXNB2, LOXL4, SFI1, AKR1B10, RREB1, ZC3H4, FBRSL1, SYNPO2L, GOLGA4, PPP3CA, GOLGB1, C12orf71, ARID3C, LRCH1, NCAN, SGIP1, DENND4C, LCORL, GIPR, RBM33, BCL7A, AAMDC, AKAP19, CD164L2, SOS2, C9orf43, PRR14L, INPP5A, COL6A1, RSPH10B, HIBCH, TNKS, MYPN, TRAF3IP3, HAUS6, TRIOBP, SLFNL1, LOXL1, BMPR1B, OPLAH, ADRB2, MAK16, MMP14, DDHD2, LIMK2, ST3GAL4, PMFBP1, KLF14, ZBTB10, BEAN1, PNO1, GCAT, ATXN7, MCC, STXBP5, YEATS2, SNTB2, DLC1, PHC1, LRRC34, DNAJA3, SPATS2L, COL27A1, PHACTR4, ERAP2, MLXIPL, OTUD6B, BNC2, HOMEZ, ADGRL4, NOB1, ZNF777, SGCD, ZBED4, STRN3, DNAJC4, TGIF1, TERT, PHC3, CAND2, PDGFC, NAALADL1, WHRN, MAP3K1, PSMB7, TSHZ1, YLPM1, FLT3, ABCC10, EXO1, SBNO1, RHBDD1, SLC17A2, CNEP1R1, DOCK4, TET1, ADAMTS3, ERAP1, SMOX, AKAP13, MEGF8, PLEC, LRRC38, VEGFA, NR3C2, RNF43, STK36, PDXDC1, PCDH18, ANKS3, RAF1, GTF3C1, COL18A1, THADA, MAST2, ZNF23, IRF6, RIN3, CNOT1, ZFHX3, PABPC4, CYFIP1, GPR75-ASB3, SLC13A2, ARHGEF17, ZNF423, CCDC33, UBE2L3, ACMSD, SEC16A, HEATR5A, LTBP1, SPECC1, SCMH1, TRIM66, ACTRT3, ARHGAP31, SLC22A3, CCM2, SLC10A6, BRPF3, TTC33, ELN, OBSL1, DUSP1, B4GALT5, LAMA5, PDLIM5, ASTN2, PIEZO2, ARPC5L, MECOM, MTNR1B, NDUFS7, SPINDOC, VTN, COPE, ZBTB41, CEP97, ZNF100, ADH1B, FOXO3, FBXO3, ATAD5, ZNF488, MCL1, GPATCH1, CRIM1, RSRC1, PLCB3, ITGA9, TMC3, TACC3, ERLEC1, XPO1, ABCB11, SLC22A1, SLC29A1, SLC7A2, MUS81, SZT2, TET2, KIAA1217, ARMS2
Column: EMS118016-supplement-Supplementary_Tables.xlsx-ST3-Unnamed_10
Caption: Supplementary Information. There were 362 BP loci known at the time of the analysis (**Supplementary Table 1**)

Genes (21): TSPAN5, DEPTOR, NEK7, ANKRD6, CDH4, ADH6, TAF4, CCNE2, EFCAB13, EIF4E, DLGAP4, ATP6V1G3, EMCN, TMX3, ADH5, GATA5, CFAP58, NDUFAF6, SORCS3, AP4S1, INTS8
Column: EMS118016-supplement-Supplementary_Tables.xlsx-ST6-Unnamed_6
Caption: Supplementary Information. There were 362 BP loci known at the time of the analysis (**Supplementary Table 1**)

Genes (17): DEPTOR, DLGAP4, ATP6V1G3, NEK7, EFCAB13, EIF4E, TMX3, TSPAN5, INTS8, GATA5, NDUFAF6, TAF4, CDH4, SORCS3, CCNE2, AP4S1, CFAP58
Column: EMS118016-supplement-Supplementary_Tables.xlsx-ST7-Unnamed_6
Caption: Supplementary Information. There were 362 BP loci known at the time of the analysis (**Supplementary Table 1**)

Genes (357): FGD5, CERS5, SH3PXD2A, CSTA, LDLR, FURIN, FHL5, PPP2R5E, COL21A1, TNNT3, CDC123, FUCA2, MME, MTHFR, SBF2, DOT1L, NPR1, SLC25A37, NFE2L1, FN1, C19orf73, NOX4, MTF1, CASP7, KDM5A, TCEA2, IRAG1, CARF, ARVCF, ATG7, EHD4, MTAP, PREX1, SECISBP2L, CYB5D1, PHLDB1, RNF207, EPS8L2, EPAS1, CDKN2B, GIMAP7, ACLY, LGR4, MADD, APOB, EBF1, TNS1, STAT3, LRP1, CEP68, PPP1R1C, EFEMP1, CCDC170, OR5B12, PRDM16, SP2, TRIM59, ZFAT, BAG3, TNRC6A, SLC12A9, JMJD1C, SPEN, IRF5, AGT, OR5W2, ADAMTS7, RAPGEF3, HOXA3, ST7L, MYEOV, FBN2, COL6A3, RBM47, XBP1, ERI2, TNS2, RCN3, FUT2, METTL21A, TFAP2D, LRIG1, SCD, ASTL, TNRC6B, KANK2, USHBP1, RASIP1, CCDC154, DOCK6, TRIM51G, WNT9A, LTBP4, PLCB1, HGFAC, MGA, SYCP1, DEGS2, PHACTR1, EFR3B, STN1, CABCOCO1, ZDHHC8, MORF4L1, ERG, TMEM43, DNAH3, SLC4A1AP, PRIM2, PRKAG1, FHOD3, MYO1C, R3HDM2, CCNT1, ZBTB38, MLIP, SHISA4, SLC35F1, SOX6, ZNF831, MOB2, COL17A1, PLEKHA7, PTPRJ, DPF3, CAV1, ULK4, PTPMT1, CHAC1, AOC3, ERBB3, BCAS3, HOXA11, NRIP1, BMAL1, DVL2, UBE2Z, NPR3, ANKRD65, CCDC6, ZHX3, TCF7L2, SLX4IP, CACNB2, SCFD2, ZNF652, EXOC6B, GIMD1, SPTBN5, KCNJ11, KANSL1, HOXB1, HIPK2, SH2B3, PHF19, CASQ2, JCAD, RABGAP1, FOSL2, DNAH12, OSBPL6, ROS1, RALGAPA1, VWA2, SLC45A4, MAP1A, COBLL1, NEK10, WDR90, MCM7, PKN2, ASTN1, FNDC1, ADCY3, HAUS8, LRRFIP1, SLC15A2, ZC3HC1, RRAS, USP36, NBEAL1, VGLL2, MUC13, CCDC141, LEF1, ETNK2, B9D2, NTHL1, ZBTB17, FOXS1, CDK6, RERE, NOC3L, FGF5, GJA1, HIVEP2, GUCY1A1, CEP120, CEP170, POC5, TBC1D1, DCDC1, H1-7, PDCD11, OSER1, PFKM, FBN1, PRKCE, ZFHX4, SHBG, AAGAB, PLCE1, DNM3, INPP5B, TLN2, RTEL1, ST3GAL5, PODXL, MAP9, AKT1S1, KCNH2, TNFSF13, PBRM1, RAB11FIP5, AMH, FOXP1, SENP2, CREB3L4, CENPE, NELFCD, DCAF4, UMOD, TRPM7, C15orf40, MCF2L, CEP83, ZAR1, ACOX1, THSD4, SOAT2, HM13, RGL3, RABEPK, SYNPO2, PPP4R3B, IL3, PLEKHM2, FGGY, SPG7, GCK, SIRT1, ZZEF1, ALKBH8, AGBL2, SPPL2C, HOXB7, PRDM6, TPM1, SPINK8, SRFBP1, DPEP1, SWAP70, SLC4A7, NAA38, NACA, SLC12A2, CLDN7, PBX3, PLPP3, FRK, ATP1B1, CNTRL, CSK, SMG6, OR5D14, RFX6, TUBD1, ZBTB46, SMAD3, NPW, C3orf18, SPON1, AXL, TBX2, SPTBN4, HRCT1, KCNK5, HOXC4, ARHGAP12, RRP1B, ZNRF3, KLHDC8B, PROCR, MRAS, BICC1, LDAH, AFAP1, NT5C2, CEP164, FANCA, HOXD4, HTRA3, RREB1, CASZ1, CCND1, CWF19L2, FBXL19, ESR1, PHIP, ADO, ATP2B1, INSR, NMT1, CREB3L2, DBH, AMOTL2, GEM, HEATR5B, SVEP1, LSP1, ZNF638, CAPZA1, NOTCH3, MRPS27, SLC39A8, FAM186B, COL10A1, SHROOM3, ARHGEF26, UQCC1, ADAMTS8, PRKAG2, ARHGEF3, NRG1, HHIPL1, BMP6, REXO1, SERPING1, PTK2, SLC16A1, ACBD4, CLIC4, HMGA2, PKHD1, SLMAP, KIAA0753, RHCG, PLXDC2, IQCH, CFDP1, HDAC9, ENPEP, CSE1L, ABO, NOS3, OR5B2, HDAC7
Column: EMS118016-supplement-Supplementary_Tables.xlsx-ST8a-Unnamed_12
Caption: Supplementary Information. There were 362 BP loci known at the time of the analysis (**Supplementary Table 1**)

Genes (584): MGA, C12orf76, MYL3, PTCD2, SOX13, DEF8, NUMBL, SBNO1, NCAM1, PRKD3, WNT9B, EVL, RALGAPA1, SMURF2, PDILT, GPBAR1, ADCY3, CFDP1, ARL15, KRTAP5-4, UBE4A, MED13L, PDE3B, RAB3D, FERMT2, ITGAL, KCNK9, DENND2B, STX4, PSMG1, C4orf51, CREB5, BRSK2, ZNF831, TCEA2, KMT5A, KIAA0040, TRIM48, SIK1, CACNB2, FBLN5, MICAL3, MYT1, HRCT1, PRKAG2, PLCB1, USP36, PAQR8, EFEMP1, PAPPA2, PLVAP, TLE3, SETBP1, CLTA, AMPD3, PREX1, DOCK6, BICC1, TRAPPC9, AEBP2, WWP2, LHFPL2, DPEP1, DDX5, SLC22A5, ADAMTS9, DDI2, YY1, DUSP2, IPMK, CEND1, EXD1, LDLR, SLC14A2, SLC39A12, SDCCAG8, ZBTB38, RFX6, CYP46A1, IGF2, HOMEZ, RYK, STC1, FRK, ULK4, GSN, OR8H1, BCL7C, PLPP3, HERC4, PTK2, FTMT, DCAF4, PPL, HMGA2, N4BP2, INSM2, TBC1D1, IGF2BP2, TANC2, BABAM2, PCOLCE2, NBEAL1, HIC1, MYO9B, ELN, CDKN2C, FN1, HOXC4, WNT3A, TPM2, CDK6, ELMOD3, PEX3, ZFPM2, FGD5, BMAL1, KCNK17, AMOTL2, PPTC7, ARHGAP42, RPL22, SLC25A20, CPEB4, IFT80, SLC7A1, BSN, HTR4, NPR1, BMP6, LINC02210-CRHR1, CDC16, XPNPEP3, NPNT, TNS2, DNAAF8, SLC25A26, REXO1, TBCK, VCL, CLTC, ZBTB46, OCIAD1, FRS2, POP4, SHB, NPPA, SRRT, FGGY, ACTRT3, NHLRC2, TNRC6A, ITIH4, NEBL, SLC35F1, SPAAR, ZFAT, EDNRA, NEMP2, TFAP2D, WNT7A, SIPA1, PIK3C2B, ZFHX4, MKLN1, EEFSEC, PLXNC1, INPP5B, EFTUD2, THADA, JCAD, MYO1C, ERBB3, ZCCHC2, VGLL4, TCF7L1, HDAC11, AGBL2, PALLD, CYTH1, HIVEP2, CACNA1H, TASOR, MYH7, ABHD17C, PLXDC2, DEPTOR, KIF1B, PPP1R1C, SUGCT, ADRA2C, CBR4, MMP23B, MRC2, LMAN1L, NAV1, CHDH, MYEOV, SLC10A4, KCNK5, RREB1, PNKD, SEMA3C, HM13, AP2A2, EHD4, ARHGEF26, LRRFIP1, HOXD3, HGFAC, EML1, MRPL4, SLX4IP, NAA60, LSM12, ZDHHC5, CABCOCO1, DCDC1, NRIP1, OLA1, REEP3, ARHGAP24, SP1, HTRA3, SKAP1, TNFRSF6B, NADK, SECISBP2L, ESR1, RASIP1, GATA4, CD34, ATP1B1, DNAJC12, FGF5, AGT, DHX40, BDNF, MAPT, FOXJ1, ZEB2, DAGLA, ADRA2B, FHL5, JMJD7-PLA2G4B, CCND2, MAP1B, ADAMTS7, GPBP1, PHIP, EBF1, ENPP2, DCBLD1, EXOC6B, PMFBP1, EIF4B, PIDD1, NPAS2, NPR3, SPTBN4, KCNK3, RPL27A, TUB, PLCE1, SLC27A6, DPF3, ZNF276, CMIP, PGR, FOSL2, UBE2I, SCFD2, PKHD1, TBX3, SYNE1, SH2B3, ZNF101, ZSWIM9, CHD6, ARID5B, MTHFR, ZNF438, MXRA8, SOX6, C1QTNF8, BNIP3L, ADGRV1, CRK, ICA1L, SNX16, FBN2, FAM13A, SLC8A1, KPNA1, MRC1, CASZ1, MME, CEP68, UBE2D3, ACE, THBS1, PRMT5, SMAD3, ATP1B3, CDC42BPA, INO80, DNAH17, SRFBP1, HHIPL1, ZNF3, CUX2, POC1B, NOTCH3, SF3A3, CASP7, CTSZ, ATXN3, HIPK2, CENPM, VEGFA, NMT1, TLN2, CCDC141, METTL21A, MAPK4, REN, ARHGEF3, SENP2, PDE1A, CDC25A, EBF2, PRDM16, ZFYVE1, FER, PHF13, TRPM7, PRDM11, LSP1, CDK11B, FADS2, GDF7, DNAH3, CADM2, ADO, DPYSL2, INPP5F, INSR, ADAMTS8, SVEP1, ZNF827, KLK2, EEF1E1, FAF1, FBN1, PRKCE, TNS1, BNC1, TCF7L2, PRDM6, NOX4, SLC25A37, SLC4A1, MYLK2, SYT13, MTAP, PANO1, GATA2, CAVIN1, SPON1, ARHGAP12, GRK1, SLC35E2B, LRP1, CCT2, FBXL7, SPSB1, SFMBT1, ARVCF, UBIAD1, SLC4A7, ZBTB17, CCND1, CEP120, SLC24A3, TRIM66, LRRC10B, GNAO1, MAP1A, TNRC6B, COPB1, SLC27A3, EIF2AK4, ANKS3, RABGAP1L, VPS4A, ENPEP, DNMT3B, LRIG1, THBS2, GAS6, SLC39A8, ATG7, PRIM1, ARHGEF25, THSD4, NUCB2, SP6, AIG1, SLC20A2, SLMAP, FHOD3, YPEL2, USP38, SNX31, SLC45A4, DOT1L, MYBPC3, BCAS3, ANKRD11, CARF, LTBP3, TRIM36, COL21A1, IRAG1, NFE2L2, GEM, ATP2B1, SLC9A9, CCNE1, PDE10A, CEP85L, ZNF688, GTF2B, SEMA4B, NOS3, POC5, SH3BGR, SMG6, SLC12A9, WIPF1, CCDC188, SYNPO2L, MVK, RERE, PAX2, RGL3, CAV1, ING1, LCTL, AFAP1, HSF2BP, FNDC1, SNRNP70, LRRC49, MORF4L1, ZNF318, NFATC4, FGF6, HIBADH, NFKBIA, ADCY9, FAM117A, SNX11, ZZEF1, RPL37A, ZFP36L2, ICMT, CHID1, PPP4R3B, PFN2, ZNF710, MAP3K1, MCF2L, DBH, CIB4, MYH6, RAB11FIP5, MAU2, ARHGEF18, BAG3, MYH11, COL4A1, NR1H3, STAT1, SCAF1, FURIN, GFRAL, GPATCH8, PAX6, PDE3A, PBX4, MESD, CLCN6, CSNK1G3, FIGN, ADRB1, PALM2AKAP2, KANK2, ZNRF3, SRRM1, PDE5A, ITGB5, NOC3L, NUP210L, LDAH, SH3TC2, RILPL1, SEPTIN9, LTBP4, TRIP10, ESRRG, YKT6, SCAI, TSC22D2, KALRN, MAD1L1, VAT1, MECOM, RASAL3, GNG7, MALRD1, ZKSCAN1, TGFB1, HOXA13, GIMAP4, PLEKHA7, CACNA1C, CRADD, ZNF536, NMRAL1, AURKAIP1, RABGAP1, LZIC, GPATCH2, NRG1, ZC3HC1, CCDC34, COL6A3, CACNA1D, CDH13, COL5A3, PIGL, WNT9A, TTC13, OSBPL9, ANKRD13A, GALNT4, REEP1, STAT5B, TTN, MLIP, VGLL2, COBLL1, CTNNA3, PLEKHG1, ARHGAP26, COL4A2, FBF1, ERG, C20orf203, GJA1, SWAP70, CEP164, SARDH, JPH2, HDAC9, GNAS, TWIST1, MAN2A2, MAPKAP1, CDC42EP3, FGF21, SBF2, ABCA3, PHACTR1, TMEM161B, AGPS, TBX2, ABO, PKN2, PAQR5, NCR3LG1, DNM3, FES
Column: EMS118016-supplement-Supplementary_Tables.xlsx-ST8b-Unnamed_15
Caption: Supplementary Information. There were 362 BP loci known at the time of the analysis (**Supplementary Table 1**)

Genes (130): YIPF3, MMP14, ZNF76, ADH1B, DVL2, ENTPD2, CCNT1, HGFAC, FBXL19, ANAPC5, CPAP, PKHD1L1, PRKAG1, P2RX3, AGT, CDC42EP4, CEP120, GEM, FASTKD2, GIT2, SHARPIN, PREX1, PLEKHH2, NPHS2, HSF5, SLC7A2, ZNF655, HTRA3, MCL1, ZNF646, PPM1J, ZNF628, RBM47, PPRC1, GATA5, HAUS6, SVEP1, SLC4A1, LRRFIP1, IGFBP5, NPR1, SOS2, SLC29A1, ZFHX3, HOXC6, SULT6B1, INPPL1, TMC3, COL17A1, FILIP1L, DOCK4, BTBD2, GPR20, NHERF2, SMURF2, SLC39A8, NUP210L, CEP97, SCMH1, FNBP4, LMAN1L, ATP13A1, COL21A1, ENPEP, SCNN1D, FHL5, C2CD3, C1QTNF4, ADRB2, KIAA0753, GTF3C1, SPTBN5, HAUS3, HNF4A, TNS2, ZNF831, EXO1, RRP15, NOS3, TAS1R3, ARHGAP17, PLCB3, TBC1D5, RRAS, CPXM2, MTHFR, ZBTB10, PEX1, TBC1D32, NEK9, PDE8A, MYO1C, ADAMTS8, ENPP2, DUSP1, LAMA5, NEK7, ZFAT, LARP4, DBH, TRAFD1, SBF2, MPHOSPH9, EFCAB13, ZAN, LTBP4, TBX5, PDCD11, CCND3, SAXO4, VSIG10, CNBD2, RAPGEF3, SCARF2, NOX4, FHOD3, TTN, PLCE1, OR5M9, GAB1, HSPA4, FRY, SRFBP1, G6PC2, FOXS1, PHC3, EPS8L2, CCDC141, ZNF142, OTOP2
Column: EMS118016-supplement-Supplementary_Tables.xlsx-ST9-Unnamed_2
Caption: Supplementary Information. There were 362 BP loci known at the time of the analysis (**Supplementary Table 1**)

Genes (20): CLCN2, REN, WNK1, ACE, CUL3, SCNN1A, SLC12A3, NF1, SCNN1G, CACNA1H, CYP11B1, AGTR1, SCNN1B, HSD11B2, NR3C1, CYP11B2, CYP17A1, WNK4, KLHL3, KCNJ5
Column: EMS118016-supplement-Supplementary_Tables.xlsx-ST10-Unnamed_1
Caption: Supplementary Information. There were 362 BP loci known at the time of the analysis (**Supplementary Table 1**)

Genes (89): ZNF777, PIEZO2, SLC17A2, DLST, ACTRT3, VASN, MLLT10, SP140L, TTC33, ANKS3, CYFIP1, SFI1, MECOM, ERLEC1, LOXL1, OR4C46, SIRAL2, SZT2, GAB2, WHRN, MYNN, RBM33, TET1, LAMA5, PHC1, MCC, RP1L1, NEK9, DCDC1, PPARG, GFPT1, VTN, KCNB1, COL18A1, KIAA1217, TCF21, QSOX2, PHACTR4, PABPC4, HIBCH, CDKN1A, FOXJ3, NFU1, CFAP251, HBS1L, DELE1, CLDN23, DNAI4, MCL1, CARMIL1, ZC3H4, FLT3, ARPC5L, COL27A1, USP35, COPE, PSMB7, SLC17A3, YLPM1, PMFBP1, BCL7A, AAMDC, ASB15, SLFNL1, UBE2L3, RNF43, LOXL4, PRR14L, B4GALT5, LTBP1, NOB1, DNAJA3, YDJC, STRN3, C9orf43, ADAMTS3, SLC10A6, MFAP2, SND1, PIP4K2A, AKNA, ABCC10, TNKS, GNG11, BRPF3, CRIM1, NAA25, AKAP19, PPP3CA
Column: EMS118016-supplement-Supplementary_Tables.xlsx-ST11-Unnamed_11
Caption: Supplementary Information. There were 362 BP loci known at the time of the analysis (**Supplementary Table 1**)

Genes (324): LIMK2, ACYP1, NOB1, PRDX5, KLRG1, DHX38, ZNF107, SLC25A16, NARS2, YTHDF2, HPD, NEK6, FIS1, ESPN, LTBP2, FOS, IDS, SAE1, DLK2, MSRB2, CMTM1, CITED4, CES2, CTSS, GPR75-ASB3, CORO7, MAPK13, AAMDC, CTSK, SIRAL2, CHAC2, ORMDL1, TSPAN13, ALDH2, GUCD1, ZNF329, GFPT1, SLC44A4, DMTN, RUFY2, BMP8A, MPPED2, SLC17A3, SLC35D1, POLE3, ZNF500, KIAA1217, DNAJB2, ACER3, H2AC6, NMRAL1, PZP, EIF2B2, CRIP3, MFAP2, LOXL4, KCNB1, CMTM3, ARNT, SETDB1, C16orf96, DNAJC1, ACTRT3, TRIM10, CLNS1A, PSME4, INTS4, RCC1, PRKAA1, TUBB, COL27A1, NFAT5, RAD51C, ZNF418, ALAS2, SYN2, HYAL4, DELE1, VRK1, MGRN1, NLRP12, PROX2, FOXJ3, DNLZ, SLC22A7, RGS3, NUDT16L1, ANKS3, UPK3A, MED18, PSMB7, DNAJA3, CERS2, DNA2, ACYP2, FLT3, COCH, WHRN, IMPG2, AKNA, CDIP1, LRRC43, PTPRJ, PIM1, STOX1, MBNL1, TRIM58, ZNF135, CLEC18A, CLDN14, CA1, MTMR9, ROGDI, TIPARP, TPGS2, NAE1, OAS2, CLDN23, HBG2, DNAI4, GBP5, TGM2, TAGAP, RIBC2, SLFNL1, HYI, JAZF1, PPARG, RPS21, PIK3IP1, RAB44, TRIM26, ZSCAN18, PGF, SDHB, FBXO7, C4orf36, PSMD9, ADAMTSL4, CTSB, BTN3A2, PAM16, ATP13A2, MYNN, CCDC116, PISD, ANXA4, HMOX2, UBXN6, SLC19A1, SND1, TMEM97, RASL11A, ALAD, YLPM1, COPE, ABCC10, RNF185, PIP4K2A, NEMP2, KIFBP, ZNF577, RAP1GAP, BTN3A3, ANXA9, AREL1, QSOX2, NIPA2, ZNF777, POLDIP2, MFSD6, B4GALT3, MYADM, SP140L, HP, MED8, CROCC, TRIM38, DHODH, PADI2, CD2AP, PDZK1IP1, TMEM116, MARF1, HPR, TRNAU1AP, ZC2HC1C, LTBP1, SARM1, TIE1, BTN2A2, HSD17B13, GAB2, SCAI, DIABLO, CLEC18C, MSRA, GTF3A, CRIM1, ADAMTS3, RPL3L, DHX34, OXCT2, ARL14EP, FDFT1, SVBP, SRSF3, GNG11, EIF4ENIF1, PLA2G3, ZKSCAN8, WDPCP, CTPS1, ORM2, H2BC5, AQP11, SZT2, HBS1L, TTC33, SMC1B, ALDH8A1, AFF1, DCP2, NFU1, PABPC4, MCC, SH3BGRL, NXPE3, XK, ASNSD1, SUPT4H1, GBP4, DLST, SLC17A1, ZNF318, UBE2L3, PPP1R3B, NBPF1, WWP2, BTN2A1, HBG1, NEK9, TBPL1, ZNF671, DEPDC5, ZNF746, LRRC4, PDGFD, S100A10, RICTOR, RSF1, H4C8, ERI1, B4GALT5, PTPN13, TCF21, CDKN1A, POMZP3, VWCE, SH2B3, ZNF256, MACF1, LRRC34, DNAAF8, M6PR, RSRC1, MFHAS1, CFAP251, ASB15, DRG1, ATP2B1, ATP5IF1, PPL, RPS6KL1, COL18A1, CARD6, RBM33, RAB42, PMFBP1, HIBCH, CKLF, YTHDC2, USP35, TBCEL, MLXIP, PRSS51, SGIP1, R3HCC1L, C9orf43, FAM167A, HORMAD1, MCL1, SFI1, PPDPF, AAK1, RP1L1, GABBR1, MT2A, TMPRSS9, MLH3, TK2, INPP1, BCL7A, PCTP, MLLT10, TARBP1, OTX1, MDH1, HK1, ZNF154, SENP7, HPCAL4, SCMH1, LOXL1, AKAP19, MIER1, SELENOM, VMA12, PHACTR4, TFPI, STAT1, BLK, TMED10, GOLPH3L
Column: EMS118016-supplement-Supplementary_Tables.xlsx-ST11-Unnamed_24
Caption: Supplementary Information. There were 362 BP loci known at the time of the analysis (**Supplementary Table 1**)

Genes (83): AGPS, ATP1B3, HAUS3, ZFAT, NPHS2, CACNA1D, UBL3, IGF2BP2, DEPTOR, NHERF2, TRAFD1, SCAF1, MYLK2, SOS2, EPS8L2, PLXDC2, NEK7, PLEC, OPLAH, NOX4, SCMH1, RAB3D, TSPAN5, GATA5, STX4, ZNF142, HDAC7, GTF3C1, HTRA3, ALKBH8, PDE3B, DUSP1, SUGCT, ADH1B, DOCK4, ARHGAP31, PLCE1, AP4S1, LTBP4, SLC29A1, ENPP2, MMP14, PDE3A, GEM, MYO1C, SLC7A2, NR3C2, SLC25A20, LDAH, ANAPC5, HEATR5A, CEP97, ZBTB10, MCL1, FAM13B, NOS3, EEF1E1, TAF4, ATP6V1G3, SLC39A8, PPTC7, SLC9A9, LAMA5, EXO1, PHC3, HSPA4, CHDH, FBXL19, RAPGEF3, PLCB3, FOXS1, RILPL1, HHIPL1, EIF4E, STK36, CDH4, TBX5, ZFHX3, TANC2, TMC3, NPPA, CEP120, SHARPIN
Column: EMS118016-supplement-Supplementary_Tables.xlsx-ST12-Unnamed_1
Caption: Supplementary Information. There were 362 BP loci known at the time of the analysis (**Supplementary Table 1**)

Genes (23): NR3C2, SLC25A20, STK36, OPLAH, ATP1B3, ADH1B, SCMH1, MCL1, MYLK2, HTRA3, SLC29A1, NPPA, ENPP2, EIF4E, PDE3B, HDAC7, SLC7A2, NOS3, MMP14, CACNA1D, NOX4, LAMA5, LTBP4
Column: EMS118016-supplement-Supplementary_Tables.xlsx-ST14-Unnamed_2
Caption: Supplementary Information. There were 362 BP loci known at the time of the analysis (**Supplementary Table 1**)

Genes (48): SENP7, ASB15, CRIM1, PIP4K2A, GAB2, MFSD6, YLPM1, RPS6KL1, ZC3H4, ARL14EP, ACTRT3, DELE1, TIE1, CFAP251, TBPL1, HECTD4, ARNT, DNAI4, CORO7-PAM16, SZT2, ANKAR, SND1, RGS3, R3HCC1L, TRMT10C, LTBP1, PRKAA1, AKNA, QSOX2, MED8, PHACTR4, EIF4ENIF1, ADAMTS3, INTS4, UBE2L3, GFPT1, PSMD9, PSMB7, DNAJA3, C9orf43, AAK1, MLXIP, CTSS, NEK9, NEK6, TMED10, RASL11A, MLH3
Column: EMS118016-supplement-Supplementary_Tables.xlsx-ST17-Unnamed_4
Caption: Supplementary Information. There were 362 BP loci known at the time of the analysis (**Supplementary Table 1**)

Genes (53): MIER1, ASB15, RNF185, MED8, YLPM1, RGS3, MFSD6, GAB2, HYI, CCDC116, CORO7, LTBP1, CFAP251, RPS6KL1, CRIM1, TIPARP, AAK1, PHACTR4, IMPG2, EIF4ENIF1, SAE1, PSMD9, EIF2B2, DELE1, PRKAA1, MLXIP, UBE2L3, SND1, ATP2B1, RASL11A, ARNT, SENP7, QSOX2, AAMDC, R3HCC1L, DNAJA3, PIP4K2A, NEK9, AKNA, WHRN, PSMB7, POLE3, MYNN, NEK6, GBP5, TBPL1, CTSS, ARL14EP, GFPT1, ADAMTS3, TIE1, CTSK, ORMDL1
Column: EMS118016-supplement-Supplementary_Tables.xlsx-ST17-Unnamed_8
Caption: Supplementary Information. There were 362 BP loci known at the time of the analysis (**Supplementary Table 1**)

Genes (8): NFU1, AAMDC, MFAP2, DELE1, NUDT13, ZNF100, ERAP1, ERAP2
Column: EMS118016-supplement-Supplementary_Tables.xlsx-ST18-Unnamed_9
Caption: Supplementary Information. There were 362 BP loci known at the time of the analysis (**Supplementary Table 1**)

Genes (21): NOB1, VTN, SLC17A2, HEATR5A, SLC17A3, CARMIL1, MFAP2, HBS1L, ARHGAP31, COL18A1, NEK9, SZT2, PHC1, PPARG, PABPC4, LAMA5, QSOX2, MCL1, ST3GAL4, ZFHX3, NAA25
Column: EMS118016-supplement-Supplementary_Tables.xlsx-ST19-Unnamed_11
Caption: Supplementary Information. There were 362 BP loci known at the time of the analysis (**Supplementary Table 1**)

Genes (49): ZC3H4, PHC1, TTC33, BRPF3, LOXL1, EXO1, LTBP1, MFAP2, LOXL4, AKAP19, BCL7A, GNG11, SLFNL1, GAB2, UBE2L3, CRIM1, SFI1, PHC3, PABPC4, FLT3, NEK9, SLC17A2, MCL1, CARMIL1, VEGFA, NOB1, DNAI4, TCF21, QSOX2, TNKS, YLPM1, ADH1B, DLST, ADAMTS3, PIP4K2A, TET1, PPARG, TERT, MYNN, DLC1, SIRAL2, CEP97, USP35, SLC17A3, DCDC1, PIEZO2, VTN, NAA25, HBS1L
Column: EMS118016-supplement-Supplementary_Tables.xlsx-ST20-Unnamed_11
Caption: Supplementary Information. There were 362 BP loci known at the time of the analysis (**Supplementary Table 1**)

Genes (20): POM121C, CDKAL1, BANK1, MKLN1, ACMSD, GCAT, G6PC2, MTNR1B, FOXO3, APOC1, KIAA1755, ORC4, TTI2, VEGFA, GIPR, SBNO1, PPARG, CNOT1, PDGFC, MANSC4
Column: EMS118016-supplement-Supplementary_Tables.xlsx-ST21-Unnamed_4
Caption: Supplementary Information. There were 362 BP loci known at the time of the analysis (**Supplementary Table 1**)

Genes (874): ADAMTS8, SNTB2, OR10AD1, ZC3HC1, ASTN2, MAK16, C17orf58, NAV1, DNAI4, LMOD1, KCNJ11, MRAS, INSR, OBSL1, KLF14, ANAPC5, SND1, ZDHHC8, OR4C46, RAPH1, CYFIP1, ACHE, ZNF142, LMAN1L, ARL3, FHOD3, PREX1, ARHGEF3, AMOTL2, FOSL2, DPEP1, MADD, TUBD1, BCAS3, ERBB3, KCNH2, APOE, EPAS1, SLC29A1, LAMA5, COL6A1, DCDC1, MTF1, ZBTB17, FBXO38, SFXN2, THADA, NRIP1, ZBTB4, PKN2, NAA38, NOC3L, MTHFR, DELE1, CCND1, SLC12A9, TM6SF2, GCAT, DLST, WDR1, FER1L5, CLDN23, ATXN2, SPPL2C, TNRC6B, JMJD1C, ZFAT, CILP2, OR4X1, CLIP1, WDR76, ATG7, HOXB1, LDAH, ECD, B9D2, ACTRT3, MAPT, RSF1, SCMH1, SHARPIN, FURIN, H2BC13, CMSS1, YLPM1, PPP3CB, WDR12, EXOSC5, CRIP3, NFATC4, TRIM51G, NFE2L1, FRK, RAB11FIP5, CPEB4, PRDM16, TRIM59, FAM186A, ZNF638, NT5C2, NPPA, ZNF488, MAP9, ADAMTS13, CCDC6, SLC17A1, NOTCH3, MTAP, DNAJA3, TRIP6, AGT, ERLEC1, AP4M1, KANSL1, ULK3, DOK7, ATXN1, MCC, CEP170, AKAP19, MAP1A, ADAMTS7, MAPKBP1, PBRM1, NSD1, UQCC1, SZT2, CYP17A1, COMT, CRIM1, AFF1, FBRS, BTN1A1, B4GALT5, PSMB7, FUCA2, TET1, HOXA3, RRP1B, PCDH18, WBP1L, H1-7, ZSCAN29, PTPRJ, PPARG, LTBP4, ACMSD, MYNN, PSMD9, LCORL, TRIM65, ABCB11, PDILT, CAV1, G6PC1, EXO1, ARHGAP42, KANK2, ZNF831, FBXL19, PRDM6, DMAC2, TNNT3, DNAJC27, SERPING1, KCNH3, TBL2, NEK4, RSRC1, ADH1B, TP53BP1, RSPO3, OR4B1, TBC1D32, PHACTR4, TUBB1, DUSP6, MAL2, CLCN7, ADK, CRACR2B, SBNO1, MTCH2, SOX6, LMO1, PDCD11, SBF2, H2BC11, GPER1, LOXL1, CTSH, CNOT1, RASIP1, FRYL, RFX6, GFPT1, GJA1, BCL11A, CARF, EFR3B, RABEPK, IRAG1, STAT3, PDGFC, CDKN1A, SPEN, TMC3, RABGAP1, AS3MT, GALNT4, MCM7, OR8J3, CYP2C19, PLEKHA7, CLIC4, ANKIB1, DEGS2, MLLT10, ST3GAL5, ADGRL4, SYVN1, AKIP1, H1-6, CEP85L, PHACTR1, MLIP, TBX2, CD164L2, CCDC33, ZNF512B, ENPEP, GFM1, SLC7A2, ODAD2, LRRFIP1, TTBK1, TBX5, USP8, CLGN, ERG, IRF5, DLC1, CLCNKA, RRAS, TMPRSS12, MROH5, VGLL4, CDK6, MRPS31, CEP97, MAP4, NCOR2, SLC7A6OS, ZNF101, ARL15, TBL3, ATXN1L, FBRSL1, DOCK4, SLC25A37, TCF7L2, SLC10A6, DNAH3, OR5M11, ZNF100, AXL, RP1L1, C12orf71, CLDN7, HAUS6, AAMDC, AMH, SLFNL1, EXD1, VEGFA, ST3GAL4, BCL7A, ZFHX3, ADRB2, SEC16A, BPTF, BTN2A2, BHLHE22, SH3PXD2A, NBEAL1, SLX4IP, ITPRIPL1, OR8U3, OPRM1, XPO1, SPCS1, ROBO3, COL27A1, ARVCF, PDXDC1, EFEMP1, PPP3CA, CFAP251, GNL3, BMAL1, ADCY3, TTC33, EBF1, CSTA, KCNK5, ARPC5L, TMEM116, CHLSN, MYPN, YDJC, PHLDB2, ABCB9, POLR2A, CALB2, PPP4R3B, ERI2, HGFAC, OR9G4, SP2, MYO1C, FUT2, ZBTB41, CABCOCO1, SLC22A5, ZNF589, AOC3, OR5D14, CSNK1G3, OR5W2, BCL7B, CWH43, TNKS, GTPBP10, TOP1, SYNPO2L, PEPD, SLC13A2, C15orf40, SEC16B, SLC17A3, NPR3, CAPZA1, SVEP1, ZZZ3, PRC1, APPL1, HOXC4, MEIOC, FAM13B, RGL3, HIP1, LTBP1, ARIH2, FN1, WDR72, ZZEF1, ATP1B1, SECISBP2L, CYTH1, USP35, MUC13, TSHZ1, DIP2B, PHC1, MDN1, MFAP2, CSPG5, SLC39A8, CERS5, FOXO3, PRR14L, ARMS2, PEX1, USP36, SLC8A1, CFAP69, NDST2, RHCG, CACNB2, BMP6, SLC16A1, PRMT2IP, BANK1, ATP1B2, TPM1, MUS81, PLCD3, DCAF4, CCNT1, BRPF3, H1-1, DDHD2, MTA3, ZBTB38, LRRC34, MTERF1, RREB1, SHISA4, SFI1, PARP9, PTPMT1, NHERF2, KIAA0753, NUP210L, FNDC1, NCOA1, NOP9, HELLS, SWAP70, POLN, NFU1, CDKN2B, CNTRL, PTPN11, AAGAB, KLHDC8B, PHC3, AP3M1, ZBTB10, TTC16, NUCB2, WT1, SLC12A2, PTGES3, TAS1R3, WNT9B, MRPS27, PTPRD, ERAP1, MPI, HOXB7, MYBPC3, HAAO, RHBDD1, HOXD1, CEP68, LGR4, SHROOM3, BICC1, UMOD, SNRNP200, ACLY, PLCB1, HHIPL1, ASB15, KDM5A, TMPRSS9, NDUFAF6, PTK2, DCAKD, PIP4K2A, NEK9, HIVEP2, AFAP1, DENND2B, CARMIL1, ADO, ESR1, TMEM43, SLC22A4, LRRC38, TBCK, OPLAH, ARHGEF17, TMEM170A, BAZ1B, FGF5, CASZ1, NEK10, HEATR5B, RPH3A, EDN1, CCDC34, STK36, STAB1, PLPP3, TRANK1, FBN1, FBF1, PPP6C, STN1, INPP5A, SPEM2, MAN2A2, STXBP5, APOB, PLXNB2, POM121L2, PBX3, SUGP1, FAM186B, SCNN1D, BMPR1B, SLC22A3, MAPKAP1, TFR2, PLCB3, FOXJ3, RERE, PKD1L3, SLC4A7, SPECC1, NUSAP1, GAB2, DNM3, PHIP, CSK, DBH, IKZF4, GOSR2, LDLR, DOT1L, BTN2A1, SLC17A2, CCM2, PRKAG2, AGBL2, PPP2R5E, RBM47, CENPW, TFAP2D, WDR90, HSPB7, LRRD1, OR5B12, MLF1, TCF21, FGD5, BTN3A2, C3orf18, ITIH3, OR2B2, NR3C2, OR5B2, PCDHAC1, LSM1, ZNRF3, NOS3, JCAD, RILPL2, NIBAN2, ASTL, SLC5A10, RPS6KB1, GIMAP7, OR5AS1, LOXL4, PKHD1, NEBL, CHAC1, HIGD1B, RAPSN, RNF207, DGKZ, SLC35F1, KLF9, NOX4, NMT1, GEM, ABCC8, PLEKHM2, HIBCH, HBS1L, OR5AR1, GTF3C1, CASQ2, IQCH, TRAF3IP3, RNF43, AGMAT, ARID3C, OR4C5, YEATS2, GDF5, SEM1, SLC22A1, LRRC3, KIAA1217, LSP1, LATS2, NOB1, RNF123, RAPGEF3, ABO, MMP14, NPW, ATXN7, ST7L, PLCE1, CCDC141, WDR55, PROCR, PNO1, SP140L, CDK2AP1, GPR20, LEF1, ABCC10, SPINK8, MORF4L1, DVL2, ZNF598, ADAP2, SMG6, ADAMTS3, OR5AL1, PRKCE, TNS1, POC5, GIMAP6, CENPE, PJVK, JAZF1, CELA2A, PMFBP1, BAG3, PLXDC2, CFDP1, WNT9A, PDE3A, LRIG1, HTR4, APOC1, HAUS8, LRP4, CEP83, HMGA2, SLC22A7, ITIH1, GUCY1A1, ATP2B1, ZHX3, OR5M9, SENP2, EPN2, AP5B1, HOXA11, STRN3, AKAP9, EFS, INPP5B, CTSB, MANBA, SMOX, MAST2, ANKRD65, ABCA7, SOS2, MYH6, BDNF, ASTN1, MGA, HOXD4, SPTBN5, PODXL, FABP2, BTN3A1, MECOM, HAUS3, PITPNM2, SLC15A2, SLC1A4, GIMD1, KIAA1755, SPATS2L, HM13, CDKAL1, HOXB2, ORC4, CEP164, KMT5A, IRF6, SIRT1, HRCT1, MCL1, ZNF777, MAP3K1, AKR1B10, SLC45A4, TNFSF13, HECTD4, MYH7B, LINC02210-CRHR1, DNAH12, CADM2, C5, ARHGAP31, PDLIM5, PCDHA3, PPL, EXOC6B, HSPA4, C1orf105, PHF19, PRKAG1, ATF1, PDE8A, SCGN, ZC3H4, G6PC2, SPON1, LXN, RALGAPA1, OR4S1, GIPR, EDEM2, SLMAP, ARHGEF26, OR5T2, ANKDD1B, FBXW12, NELFCD, EHD4, VWA2, CEP120, GNG11, TRAF1, NPR1, DNAH2, KNL1, CYP20A1, ZAR1, PPP2R3A, SLC39A13, SENP7, ASIC4, MFSD2B, MEIS1, HIPK2, NACA, CDC123, GOLGA4, NCAN, MLXIPL, GCK, ADRB1, ANKS3, FLT3, MPDU1, HOMEZ, TTN, WHRN, SYNPO2, SIRAL2, XKR6, COL4A4, HFE, UBE2L3, SPC25, SHBG, ZNF423, OR5D13, FGGY, SUFU, LMAN2L, COL21A1, MEGF8, VGLL2, KCNB1, ZNF652, VTN, TNRC6A, HTRA3, ELN, BLK, ERAP2, ARL5B, FOXP1, ACOX1, FOXS1, PRR14, CREB3L4, SKAP1, SCD, ZFYVE1, BORCS7, COPE, MAPDA, TET2, AOC1, WNT3, DUSP1, CYP1A2, C9orf43, SPATA31H1, TRAFD1, FHL5, PDGFRA, PLCG1, CNNM2, HDAC9, CKAP5, H3C11, NCAPH, CD68, CAVIN1, TERT, C1GALT1, PLEKHM1, SPTBN4, TRPM7, CCDC66, CASR, NPHS2, COBLL1, RBM33, PCDHA4, OSER1, ULK4, GFER, HEATR5A, HSD3B7, MYEOV, ALDH2, PPCDC, TLN2, CEP250, NAA25, SH2B3, ITGA9, ZFHX4, KIAA1549L, COL15A1, ZBTB46, F2, AKNA, ACBD4, IFT38, GRM7, SPG7, TCEA2, YKT6, SGCD, BNC2, LRCH1, LACTB, CLCN6, OR4X2, REXO1, H4C7, CASP7, PABPC4, SCN10A, SLC4A1AP, RTEL1, RAI1, COL17A1, RIN3, NUP160, BSN, PIEZO2, OTUD6B, TASOR, NSF, TRIM47, STEAP2, LRP1, QSOX2, DNAAF8, MTNR1B, AKAP13, PCNX3, AQP11, COL18A1, SULT6B1, OR8H3, CCDC154, STH, USHBP1, CWF19L2, VASN, TGIF1, QPCTL, PHLDB1
Column: EMS118016-supplement-Supplementary_Tables.xlsx-ST25-Unnamed_4
Caption: Supplementary Information. There were 362 BP loci known at the time of the analysis (**Supplementary Table 1**)

Paper: PMC7610439
